Paper: PMC3215679
Gene lists read by software from the paper's tables and supplementary files (Rummagene). Names were converted to human gene symbols, whatever the organism studied; row order is not kept.

Column: 1471-2180-11-234-S7.XLS-Feuille1-ENSG00000107796; 1471-2180-11-234-S7.XLS-Feuille1-ACTA2
Caption: accordance with previous virus-host interactome features [11,12,23]. Furthermore, we found that a total of 4**7**  Additional file 7Flavivirus-targeted human proteins interactions with other viral proteins. Human proteins are referenced with their Ensembl Gene ID (column 1) and their HGNC symbol (column 2), viral proteins with their virus name (column 3), their NCBI id (column 4) and their NCBI name (column 5). These data were collected from the VirHostNet knowledge base  Click here for file
Genes (46): MDFI, PRKRA, CHD3, DVL2, ENOX2, ACTG1, PDE4DIP, PLS3, EBNA1BP2, NFKBIA, SMARCB1, PRMT5, FASN, STAT2, XPO1, HSP90AB1, OPTN, GOPC, MED4, CASP8, SSB, LAMB2, KRT19, TYK2, DNM2, TNIP1, GRN, TOM1L1, PABPC1, AMBP, NIPSNAP1, VIM, KAT5, LMNA, CCDC14, BMAL1, MYH9, KPNB1, ILF3, ACTB, PPIA, RPS20, TSG101, EIF5A, SCRIB, SNRPA

Column: 1471-2180-11-234-S5.XLS-Feuille1-Official_name
Caption: on our high-throughput Y2H screen and literature search, we created the flavivirus NS3 and NS**5**  Additional file 5Human host-flavivirus NS3 and NS5 protein-protein interactions, functional domains specification. Human proteins are referenced by their HGNC symbol (column 1) and their Ensembl Gene ID (column 2), and the characteristics of the viral proteins are reported in column 3. The origin of the interaction is indicated in column 4 (Y2H screens) and/or 5 (literature)  Click here for file
Genes (116): CIBAR2, RNF125, PRKRA, MYH9, NFKBIA, ACTG1, SPDL1, RPS20, TSG101, MISP, SIAH2, PRMT5, MACO1, SCMH1, BMAL1, GPATCH2L, XPO1, HNRNPH3, LMNA, NIPSNAP1, ENO1, SMARCB1, GOPC, ACTB, ITIH3, PHC2, CEP63, TXNDC9, TAF15, AXIN1, FAM184A, NOC2L, CCNL2, DVL2, CHD3, MLPH, GRN, AMBP, ZBTB17, ARID2, CLIP1, KPNB1, PHAX, PIAS3, ZNF135, MED4, TRAFD1, KRT19, KAT5, CEP290, FHL2, STAT2, ARHGAP25, KIF3B, TRAF4, PABPC1, ENOX2, PLS3, TMEFF2, DNTTIP2, CASP8, RASSF7, SSB, TYK2, TOX4, GGA1, TRIM21, PDE4DIP, CDH11, APBB1IP, TOM1L1, CFAP157, EIF5A, HNRNPF, ACTG2, HECW1, CEP250, NRBP1, MDFI, NECAB2, VIM, ZCCHC17, LTBP3, JAG1, BICD1, NME3, LAMB2, NKAPL, MRPL20, PPIA, ACTA2, VPS11, BCL2L14, ILF3, PSMD13, DNM2, LRRC45, PPRC1, DNAAF4, TNIP1, ATN1, CAMK2B, SCRIB, EBNA1BP2, PPP1R3E, CCDC14, AZI2, MATR3, CAMTA2, PHLDB3, RLIM, MECOM, OPTN, IFNAR2, EMILIN1, HSP90AB1

Column: 1471-2180-11-234-S5.XLS-Feuille1-Ensembl_gene_id
Genes (111): LRRC45, RPS20, DVL2, DNTTIP2, KAT5, TYK2, VIM, CEP290, PIAS3, ZBTB17, SCRIB, TMEFF2, NOC2L, ARHGAP25, GGA1, RNF125, CAMK2B, KIF3B, AMBP, TRAFD1, MLPH, PPRC1, MED4, MISP, PHLDB3, AZI2, JAG1, TNIP1, ITIH3, MDFI, APBB1IP, VPS11, IFNAR2, MATR3, CFAP157, PLS3, SSB, MACO1, CASP8, MECOM, CLIP1, PRKRA, SPDL1, LTBP3, SIAH2, CCDC14, ACTG1, PABPC1, NME3, FAM184A, KRT19, RASSF7, TOX4, TXNDC9, CDH11, RLIM, PDE4DIP, ACTG2, PHAX, BICD1, HSP90AB1, PSMD13, FHL2, NRBP1, ACTB, NFKBIA, TRIM21, CEP63, TRAF4, HECW1, HNRNPF, ARID2, ENOX2, BCL2L14, CAMTA2, ATN1, ZCCHC17, LMNA, ENO1, PHC2, SMARCB1, NECAB2, HNRNPH3, XPO1, EMILIN1, STAT2, CEP250, GPATCH2L, AXIN1, PPIA, GRN, ZNF135, BMAL1, TOM1L1, MYH9, PRMT5, GOPC, EIF5A, EBNA1BP2, SCMH1, NIPSNAP1, CHD3, KPNB1, LAMB2, TSG101, CIBAR2, ACTA2, DNM2, ILF3, OPTN, NKAPL

Column: 1471-2180-11-234-S3.XLS-Feuille1-Official_name
Caption: proteins that interacted with one or more of the viral protein baits (Additional file **3**)  Additional file 3List of the human proteins identified as flavivirus NS3 or NS5 targets. Flavivirus NS3- or NS5-targeted human proteins are referenced by their HGNC symbol (column 1) and their Ensembl Gene ID (column 2), their Ensembl description (column 3) and their source: Y2H screen (column 4) and/or literature (column 5)  Click here for file
Genes (119): CLIP1, AZI2, JAG1, ACTB, CEP250, PHLDB3, MISP, PABPC1, RASSF7, LMNA, ACTG2, TMEFF2, KRT19, HSP90AB1, APBB1IP, FAM184A, OPTN, PLS3, SCMH1, MATR3, ZBTB17, PRMT5, KAT5, RLIM, TRAF4, KPNB1, VIM, CHD3, NRBP1, ZNF135, TRIM21, CDH11, RPS20, AMBP, SNRPA, PHC2, XPO1, CCDC14, AXIN1, NKAPL, PSMD13, ARID2, GRN, TXNDC9, CAMK2B, GPATCH2L, SMARCB1, KIF3B, LRRC45, RNF125, EBNA1BP2, SSB, DNM2, TYK2, ACTG1, ARHGAP25, STAT2, TOX4, IFNAR2, GGA1, SCRIB, CCNL2, DNAJC14, NME3, ILF3, ZCCHC17, BICD1, PPP1R3E, CEP63, TSG101, MED4, HNRNPF, TOM1L1, GOPC, PPRC1, PIAS3, CAMTA2, HNRNPH3, NOC2L, EIF5A, PDE4DIP, MDFI, MLPH, DNAAF4, DNTTIP2, MECOM, DVL2, EMILIN1, CFAP157, ENOX2, NIPSNAP1, ACTA2, BMAL1, ITIH3, VPS11, ATN1, SPDL1, BCL2L14, PPIA, CEP290, TRAFD1, CASP8, MYH9, SIAH2, LTBP3, MACO1, NECAB2, NFKBIA, ENO1, CIBAR2, PRKRA, MRPL20, TAF15, LAMB2, FHL2, TNIP1, FASN, PHAX, HECW1

Column: 1471-2180-11-234-S3.XLS-Feuille1-Ensembl_gene_id
Genes (114): BICD1, AMBP, TRAF4, ACTG1, APBB1IP, JAG1, XPO1, ZBTB17, MLPH, OPTN, MDFI, FHL2, DNTTIP2, SCRIB, RPS20, CAMK2B, SIAH2, ATN1, KAT5, LAMB2, SPDL1, ENO1, DNAJC14, VPS11, CLIP1, KIF3B, PRMT5, MYH9, NIPSNAP1, EIF5A, MED4, TNIP1, NECAB2, GOPC, KRT19, LTBP3, PSMD13, PHLDB3, PPIA, STAT2, TYK2, SMARCB1, GPATCH2L, MISP, ILF3, PABPC1, CHD3, TXNDC9, SCMH1, VIM, FAM184A, ACTG2, NFKBIA, HSP90AB1, ARID2, EBNA1BP2, HNRNPF, ACTB, TRIM21, GGA1, TRAFD1, DNM2, PDE4DIP, RASSF7, NME3, CEP250, RLIM, PRKRA, MACO1, ARHGAP25, PIAS3, CFAP157, NKAPL, ACTA2, BMAL1, BCL2L14, CASP8, AXIN1, SNRPA, CAMTA2, TMEFF2, NOC2L, NRBP1, IFNAR2, EMILIN1, TOM1L1, KPNB1, PPRC1, GRN, CDH11, LMNA, CEP290, DVL2, PHAX, CEP63, CIBAR2, LRRC45, MECOM, FASN, TOX4, PLS3, TSG101, ZCCHC17, ITIH3, RNF125, PHC2, CCDC14, AZI2, ENOX2, HECW1, HNRNPH3, MATR3, SSB, ZNF135
